Paper: PMC5620164
Source: Rummagene, which extracts columns of genes from supplementary tables. Genes are given as human symbols even where the study used another organism, and not in the table's order.

Column: oncotarget-08-67169-s002.xlsx-TargetScan7-Unnamed_0
Caption: are critical in repressing HCC progression. We identified 621 putative targets through Targetscan database (**Supplementary Table 2**)
Genes (609): ABCA1 ABCC1 ABCC5 ABHD17C ABTB2 ACER2 ACHE ACP4 ACTG1 ACVR1B ACVR2A ACVR2B ADAMTS5 ADAMTSL3 ADD3 ADGRA2 AFTPH AGO1 AGO3 AIP AKAP1 AKAP13 ALS2 AMN ANGEL2 ANK3 ANKRD13C ANKRD52 AP1G1 APMAP APPBP2 AQP11 ARF6 ARHGAP12 ARHGAP17 ARHGAP19 ARHGAP20 ARHGAP21 ARHGAP29 ARHGEF12 ARHGEF5 ARID2 ARIH2 ARK2N ASRGL1 ATG14 ATG4D ATP13A2 ATP1A2 ATP2B2 ATXN3 ATXN7 ATXN7L1 AUTS2 BAAT BBOF1 BCAM BCAP29 BCL7A BEND3 BICC1 BLCAP BLTP1 BRD7 BROX BTBD3 BTBD9 BTG1 BTRC C15orf61 C1GALT1 CA12 CABP7 CACNB2 CACUL1 CAPRIN1 CAV1 CBL CBX5 CCDC120 CCDC43 CCDC88C CCNJ CCNL1 CD276 CDC73 CDCA7L CDH2 CDH8 CDKN1B CDKN1C CDKN2AIP CECR2 CELSR1 CEP72 CEP85L CHCHD4 CHN2 CLCN3 CLIP1 CLK2 CLOCK CLTC CNN1 CNOT6 CNOT6L COL5A3 COL8A1 CREBRF CRIM1 CRYBG3 CSDC2 CSGALNACT1 CSNK1D CSRNP2 CTNNA2 CYLC2 DDI2 DDX3X DDX3Y DDX5 DDX6 DENND2C DENND6A DEPDC1B DERL2 DESI1 DLC1 DNAH3 DNAJB5 DONSON DPP8 DRAM1 DST DUSP14 DYRK1A E2F3 E2F6 ECE1 EHD4 EIF2B2 EIF5B ELAPOR2 EMC10 EMC7 EPB41L1 EPB41L3 EPHA7 ERBB4 ERLIN1 ETS1 ETS2 ETV6 EVX2 EXOC8 EXOSC3 EXTL3 FAM107B FAM169A FAM222B FAM234A FAM76B FANCA FBXO30 FBXO33 FBXO9 FCHSD1 FER FIGN FKBP5 FLRT3 FOXC2 FPGS FSD1 FSTL4 FUT9 FXR1 FZD4 FZD6 GANAB GARRE1 GATAD2B GBP1 GCNT2 GINM1 GIT1 GJA5 GMEB1 GNG5 GOSR1 GPD2 GPHRA GPHRB GPR180 GPR63 GPRC5A GRB10 GRHPR GRIK3 GRIP1 GRK3 GSK3B HAPLN1 HAS2 HDLBP HEATR3 HGF HHIP HIF1A HIF1AN HIP1R HLF HMCN1 HOXA7 HOXB6 HSPA12A HSPA4 HSPA5 HSPBAP1 HYCC2 IKBKB INO80D INTS8 IPO8 IST1 ITCH ITGA3 ITGA4 ITGA8 JAG1 JPH3 JUNB KANK2 KCND3 KIAA0040 KIAA0753 KIAA1958 KIT KLF12 KLF9 KLHL23 KLHL29 KLHL3 KLHL6 KPNA4 KPNB1 KYAT3 LAMC1 LARGE1 LASP1 LCOR LIMD2 LIN7C LMAN2 LRP4 LYSMD3 M6PR MAB21L1 MAGT1 MAML3 MANEAL MAP2 MAP3K11 MAP3K5 MAP4K3 MAPK4 MAPK8 MAPRE2 MARCHF7 MARCHF8 MARK4 MATN2 MAX MBD5 MCFD2 MEF2D METTL21A MFHAS1 MFSD6 MGAT3 MGAT4B MICAL3 MICOS10-NBL1 MIER3 MINDY3 MINK1 MINPP1 MIOS MN1 MON1B MRM3 MRPL22 MRPS25 MRTFB MTMR3 MUC21 MYEF2 MYH9 MYO5A MYRF NAA15 NAA40 NAALADL2 NAB2 NBL1 NCBP3 NCKAP1 NCOA2 NCOR1 NCSTN NECTIN1 NECTIN2 NFE2L1 NFIL3 NFYA NINL NIPAL3 NLK NLRC3 NOTO NOTUM NPAS2 NSG1 NTNG1 NUFIP2 NUP58 ONECUT2 OSR1 OSTM1 OTX1 P2RX7 P3H2 PACRGL PAK4 PALS1 PAN3 PAOX PARP12 PARVA PAX3 PAXBP1 PBRM1 PCDH17 PCYOX1 PDE4D PDE7A PDPN PHACTR4 PHTF2 PI4KA PKN2 PLEKHH1 PLXNA2 PLXNB1 PLXNC1 PLXND1 PMP22 PNP PNPLA6 PODXL POGK POU3F1 PPARGC1A PPFIBP1 PPL PPM1B PPM1L PPP1R12A PPP1R2 PPP1R9A PPP6C PRDM16 PRDM5 PREPL PRPF40A PRR14L PTGIS PTPMT1 PTPN9 PURA PXN R3HDM1 RAB10 RAB21 RAB27B RAB9B RAD23B RAD54L2 RALGAPA1 RANBP10 RANBP2 RANBP3 RASSF2 RASSF3 RB1 RBBP4 RBM23 RBM24 RBM47 RBPMS REEP2 RFESD RFFL RFX3 RGMA RGMB RGP1 RGS10 RGS17 RHEB RIMS1 RIN2 RLIM RNF11 RNF38 ROCK1 RORB RPS6KA5 RRAGC RRP15 RSF1 RTN4RL2 RUBCN RUNX1T1 SACS SAR1A SARAF SAT1 SEC24C SEMA3F SERPINE1 SET SH3PXD2A SHOC2 SIRT1 SLAMF8 SLC24A2 SLC24A3 SLC24A4 SLC25A23 SLC25A37 SLC35A3 SLC35B3 SLC35E1 SLC35E4 SLC36A4 SLC46A1 SLC9A8 SMARCA4 SMARCAD1 SMARCD1 SMARCE1 SNAI1 SNN SNTB1 SNX6 SORCS3 SORL1 SOS2 SOX4 SOX6 SP1 SP2 SPRED3 SPRYD7 SRGAP3 SRL SRRM1 SRRM4 SRSF1 ST6GAL1 STAG1 STK4 STON2 STOX2 STRADB STRN STX4 SUCO SULF1 SULT4A1 SUN1 SWAP70 TAB3 TAF9B TANC2 TAOK1 TBC1D14 TBC1D8 TBL1XR1 TENM2 TENM4 TERF2 TET2 TGFB2 THUMPD3 TIGD5 TIMM10 TLN1 TM9SF3 TMED8 TMEM123 TMEM135 TMEM178B TMEM215 TMEM245 TMEM63B TOGARAM2 TOX3 TRAF3 TRIP4 TRMT1L TRPM4 TSPAN3 TSPAN5 TSPAN6 TSPYL1 TSR2 TST TTC9 TXNRD1 UBALD2 UBAP1 UBE2G1 UBE2Q1 UBL3 UBN2 UBQLN4 UHMK1 ULK3 UNG USF3 USP19 USP27X USP31 USP37 USP46 VEGFA VGLL2 VPS26A WAPL WBP11 WDR44 WDR76 WDTC1 WIPI2 WNK3 WNT2 WNT7B XPOT XYLT1 YAF2 YIPF2 YIPF6 ZBED4 ZBTB18 ZBTB20 ZBTB37 ZBTB42 ZBTB5 ZBTB8A ZC2HC1C ZCCHC2 ZCCHC4 ZDHHC21 ZEB1 ZFP2 ZFP91 ZFYVE27 ZIK1 ZMAT2 ZNF148 ZNF225 ZNF226 ZNF23 ZNF24 ZNF256 ZNF329 ZNF394 ZNF415 ZNF439 ZNF480 ZNF512B ZNF516 ZNF544 ZNF547 ZNF579 ZNF584 ZNF594 ZNF614 ZNF618 ZNF625 ZNF629 ZNF641 ZNF652 ZNF654 ZNF667 ZNF703 ZNF704 ZNF706 ZNF709 ZNF710 ZNF740 ZNF772 ZNF776 ZNF784 ZNF791 ZNF846 ZSWIM4
